Paper: PMC6369581
Gene lists read by software from the paper's tables and supplementary files (Rummagene). Names were converted to human gene symbols, whatever the organism studied; row order is not kept.

Column: Table_6.XLSX-Sheet1-Top_10_genes_with_the_largest_number_of_regulation_gained
Caption: the top in all the tumor stages. The top 10 target genes (listed in **Supplementary Table S6**)  Click here for additional data file
Genes (17): AGR2, CEACAM6, ERBB2, GPX2, GSTP1, IGF2, LCN2, LGALS4, LYZ, MAL, MYH11, OLFM4, PGC, REG4, SLPI, SST, TMEM59

Column: Table_6.XLSX-Sheet1-Unnamed_1
Caption: the top in all the tumor stages. The top 10 target genes (listed in **Supplementary Table S6**)  Click here for additional data file
Genes (16): BAMBI, CEACAM6, CLDN3, EPCAM, ERBB2, GPX2, GSTP1, IGF2, LGALS4, MYH11, PGC, RGS5, SST, TMEM176A, TMEM59, XBP1

Column: Table_6.XLSX-Sheet1-Unnamed_2
Caption: the top in all the tumor stages. The top 10 target genes (listed in **Supplementary Table S6**)  Click here for additional data file
Genes (17): ARHGDIB, BAMBI, CDKN1C, CLDN3, EPCAM, ERBB2, GREM1, GSTP1, HDGF, IGF2, MYH11, RGS5, RPS12, SST, TMEM176A, TMEM59, XBP1

Column: Table_6.XLSX-Sheet1-Unnamed_3
Caption: the top in all the tumor stages. The top 10 target genes (listed in **Supplementary Table S6**)  Click here for additional data file
Genes (18): CDKN1C, CLDN3, EPCAM, ERBB2, GPX2, GREM1, GSTP1, IGF2, LAMP5, LGALS4, MYH11, PGC, PSCA, REG4, RGS5, SST, TMEM176A, TMEM59
